Paper: PMC7316799
Gene lists read by software from the paper's tables and supplementary files (Rummagene). Names were converted to human gene symbols, whatever the organism studied; row order is not kept.

Column: 41419_2020_2685_MOESM1_ESM.docx-0-Antibody
Caption: were 286 upregulated and 152 downregulated mRNAs in HO-1/BMMSCs (Fig. 1d, e, and Table **S4**)  Supplemental tables
Genes (12): BAX, BCL2, CD34, CD63, CD9, HMGB3, HMOX1, ITGB1, MAPK8, PTPRC, THY1, TJP1

Column: 41419_2020_2685_MOESM1_ESM.docx-6-Protein_name
Caption: were 286 upregulated and 152 downregulated mRNAs in HO-1/BMMSCs (Fig. 1d, e, and Table **S4**)  Supplemental tables
Genes (180): ACOT7, AIP, AKAP10, ALDOA, ARFGEF2, ARHGAP45, ARHGEF6, ARIH2, ARMC1, ARPC3, ARPC5L, ATG3, ATP6V1D, BIN3, BOLA3, CAV2, CD63, CEP131, CEP170B, CGGBP1, CHPF2, CIT, CKAP2, CKS1B, CNP, COIL, COX5A, CPSF6, CRTC2, DAG1, DCAF7, DCAF8, DDHD1, DECR1, DGLUCY, DHX32, DLG3, DOCK8, EEF1B2, EIF4EBP2, EPS8L2, ERGIC1, FADS3, FBXO3, FCHO2, FCSK, FHIP2A, GADD45GIP1, GATAD1, GIGYF1, GMPPA, GNG2, GTF3C2, GUF1, HAUS6, HDAC4, HDGFL3, HSPBAP1, IFI35, IMPA1, INTS3, IP6K1, IRAK3, KAT7, KIF1C, KLHL26, LAMTOR2, LATS1, LSM14A, LTBP4, MAP3K6, MBD2, MED10, MED13, MED4, MEN1, MINDY1, MLH1, MRPL1, MRPL13, MT-CO2, MTX2, MVB12A, MXRA7, NAGK, NAXE, NDC1, NDUFS7, NF1, NFU1, NIPSNAP1, NOL10, NOL11, NOLC1, NPTN, NQO1, NR2C2, NUDT19, NUP50, NUTF2, OLFML3, ORC5, OXSM, PCNT, PEAK1, PEX13, PHF14, PICALM, PKM, PLEK, POLR2M, PPP4C, PREPL, PRMT7, PSMD8, PTPA, PTPMT1, PYGO2, RALGAPB, RBM28, RBM42, RBMS1, REXO2, RICTOR, RIOX2, RMDN3, RPE, RPL12, RPS6, RRAS2, RSU1, RYBP, S100A11, SDF4, SENP3, SHCBP1, SIMC1, SLC4A7, SLC9A6, SMNDC1, SNF8, SNRPC, SPAST, SQLE, SRCAP, SSR1, ST6GAL1, STK38, STN1, SUOX, TAF5, TANGO6, TBC1D17, TM9SF3, TMEM222, TMX3, TRAF3, TRMT1L, TSG101, TTC21B, TTC33, TUBAL3, TUBB3, TXNDC11, UBE2G1, UBE2R2, UBE2S, UBE2Z, UNC119B, UQCRH, USP45, VPS25, VPS37B, VTA1, WDFY3, WDR45B, WDR70, WDR82, ZFAND5, ZNF830

Column: 41419_2020_2685_MOESM1_ESM.docx-9-Protein_name
Caption: were 286 upregulated and 152 downregulated mRNAs in HO-1/BMMSCs (Fig. 1d, e, and Table **S4**)  Supplemental tables
Genes (172): ABHD4, ACADSB, ACOT7, ACP1, AIP, ANKIB1, ANXA8, ARHGAP12, ARHGAP45, ARPC5L, ATP6V1D, ATP9B, ATXN3, B4GALT1, BAZ1A, BHLHE40, CAPRIN1, CARHSP1, CCDC50, CCN1, CCNH, CEP170B, CHMP5, CHPF2, CISD2, CNOT3, CNOT7, CPD, CTBP2, CTNND2, DCAF7, DCLK1, DCTN3, DCUN1D1, DECR1, DHX32, DLG3, DNAAF10, DNAJC1, EEF1B2, EEF2K, EIF3J, EIF4EBP2, ENOPH1, EXD2, EXOSC9, EYA3, FADS3, FAM20B, FAM219B, FCSK, FOXP1, FOXP4, GFUS, GGA2, GIMAP4, GMFG, GPATCH1, GPRC5C, GYPC, HAUS6, HAX1, HDGFL3, HMGB3, HSBP1, IFT140, IGHMBP2, IKBKB, INTS3, KLC1, L3MBTL3, LAMB3, LBR, LMAN2L, LRRC9, LRWD1, LSM12, LSM14A, LZIC, MAPK9, MBD2, METTL9, MLF2, MRPL13, MRPL38, MRPS2, MRPS22, MSMO1, MTFR1L, NCK1, NDUFS3, NIPSNAP1, NPTN, NR2C2, OSBPL5, OTUD6B, OXSM, PAK4, PAN3, PAXBP1, PBX1, PEX13, PGAP1, PHF10, PHF8, PID1, PIN4, PKM, POLE4, POLR3B, PPIL4, PPP1R12C, PPP1R13B, PPP4C, PRUNE1, PSMD10, PSPC1, PTBP2, PTDSS1, PTPMT1, RDH14, RICTOR, RNF126, RPE, RPL12, RPL27, RPUSD3, RRP1, S100A11, SAP130, SCAF1, SDAD1, SIKE1, SIPA1, SLC1A3, SLC25A4, SLC27A1, SLC4A7, SLC7A1, SMNDC1, SNRPC, SSR1, ST6GAL1, STK11, STN1, SUOX, SUPT4H1, SYNM, TADA3, TAF5, TIMM17A, TMEM168, TMEM259, TMX3, TOPBP1, TPM3, TSC22D1, TTF1, TUBA1A, TUBA4A, UBE2S, UBR5, UNC93B1, USP16, USP45, VPS37B, WAC, WDR7, WRNIP1, XRCC1, YTHDF3, ZFAND5

Column: 41419_2020_2685_MOESM1_ESM.docx-12-Protein_name
Caption: were 286 upregulated and 152 downregulated mRNAs in HO-1/BMMSCs (Fig. 1d, e, and Table **S4**)  Supplemental tables
Genes (217): AAGAB, ACADSB, ALDOA, AP1G2, APIP, ARFGEF2, ARMC1, ATG3, ATP2B4, ATP9B, ATR, ATXN3, BCAR3, BCAS2, BGN, BOLA3, BUB1, CAPRIN1, CARHSP1, CCDC50, CCN2, CCNH, CD63, CDKN2AIP, CEP131, CHPF2, CISD2, CIT, CKAP2, CLIC6, CNNM3, CNP, COIL, COTL1, COXFA4L3, CPD, CPSF6, DAG1, DCAF5, DCAF8, DCLK1, DCTN3, DCUN1D1, DGLUCY, DLG3, EIF2AK3, EIF4EBP2, ENOPH1, EPDR1, EPS8L2, ERGIC1, EXD2, EXOC1, EXOSC9, EYA3, FADS3, FAM219B, FBXO3, FOXP1, FOXRED1, FRK, GADD45GIP1, GATAD1, GCFC2, GIGYF1, GIMAP4, GMFG, GNG2, GNPNAT1, GPATCH1, GPRC5C, GTF3C2, GUF1, GYPC, HAX1, HMGN5, HMGXB4, HSPBAP1, IFT140, IFT56, IKBKB, IMPA1, INTS3, IP6K1, KAT7, KHDRBS1, KIF13B, KIF1C, KLHL26, LAMB3, LBR, LDB1, LGALS8, LGMN, LIMD2, LRRC9, LSM12, LSM14A, LTBP4, LYN, MAN2C1, MAP3K6, MAPK9, MEX3D, MRPL1, MRPL38, MRPS22, MRPS5, MT-CO2, MVB12A, MXRA7, NAAA, NDC1, NDUFS3, NDUFS4, NDUFS7, NECTIN2, NF1, NFU1, NIPSNAP1, NOL11, NOL9, NPM1, NQO1, NRDE2, NSMCE1, NUBPL, NUDT19, OGFOD3, OLFML3, ORC5, OTUD6B, P4HA1, PAK4, PAN3, PARP12, PBX1, PCNT, PDAP1, PEAK1, PECR, PEX13, PFDN6, PGAP1, PHF14, PHF8, PIP4P2, PKM, POLR2G, POLR2M, PPIL4, PPP1R11, PPP1R12C, PRUNE1, PTBP2, PTDSS1, PTPA, RBM28, RBM6, RBMS1, RBMS2, REXO2, RHOT1, RNF126, RPE, RPL27, RPL3, RPS6, RRAS2, RYBP, S100A11, SCAF1, SDAD1, SDF4, SF3A2, SIMC1, SLC25A4, SLC27A1, SLC7A1, SMYD2, SNF8, SPAST, SRCAP, SSR1, SYNM, TAF5L, TAF6L, TBC1D17, TM9SF3, TMED7, TMEM222, TMX3, TOPBP1, TPM3, TRA2A, TRAF3, TSC22D4, TSG101, TUBA1A, TUBA4A, TUBAL3, TUBB3, TUT1, UBR5, UNC119B, UNC5B, UNC93B1, UPF2, UQCRH, VIPAS39, WASHC3, WBP2, WDFY3, WDR82, YTHDF3, ZEB1, ZSWIM8
